Paper: PMC11456544
Gene lists read by software from the paper's tables and supplementary files (Rummagene). Names were converted to human gene symbols, whatever the organism studied; row order is not kept.

Column: fmed-11-1448937.nxml-Table_1-Genes
Genes (7): BAX, COL2A1, GAPDH, IL6, MARCKS, SGCD, ZFAND5
